Source: Rummagene, which extracts columns of genes from supplementary tables. Genes are given as human symbols even where the study used another organism, and not in the table's order.

Genes (31): LOXL2, ACSL3, GCLC, FTH1, HMOX1, MAP1LC3B, GPX4, ACSL4, SLC3A2, NCOA4, GCLM, TFRC, PCBP2, FTL, SLC11A2, ACSL5, LPCAT3, GSS, STEAP3, SAT1, MAP1LC3A, SLC7A11, CP, PCBP1, ATG5, VDAC2, SLC39A14, IREB2, ATG7, MTF1, VDAC3
Column: iovs-63-10-3_s011.xlsx-3_sample10的副本-Gene_ID
Caption: Supplement 11

Genes (34): PYCR1, GPX2, MYBL2, CLU, PINK1, RRAS2, NME1-NME2, UNC5B, DHFR, NAPRT, TRAP1, AKR1C2, MACROH2A1, GPX1, HSPD1, AKR1B1, CCL2, SLC4A11, SLC2A1, OGT, AKR1C3, MPV17, HSPA1A, AKR1C1, HSPA1B, PCNA, HIF1A, CDA, APEX1, UQCC2, SIGMAR1, GSS, VDAC1, APP
Column: iovs-63-10-3_s012.xlsx-oxidant-2-Gene_id
Caption: (AKR1C1–3) obviously increased in genes related to the response to oxidative stress (Fig. 5a, **Supplementary Table S6**)  Supplement 12

Paper: PMC9463717
